Paper: PMC3989503
Source: Rummagene, which extracts columns of genes from supplementary tables. Genes are given as human symbols even where the study used another organism, and not in the table's order.

Column: v1.xml-Table_1-Adipokine
Genes (6): ANGPTL2, C1QTNF12, IL6, RBP4, SFRP5, TNF
